Paper: PMC11058774
Gene lists read by software from the paper's tables and supplementary files (Rummagene). Names were converted to human gene symbols, whatever the organism studied; row order is not kept.

Column: 41467_2024_Article_47854.nxml-Table_1-Catalyst; 41467_2024_47854_MOESM1_ESM.pdf-0-Unnamed_1
Genes (5): C6, C4A, C3, C5, C2

Column: 41467_2024_47854_MOESM1_ESM.pdf-23-Atom_2
Genes (6): C4A, BBS9, TBL1XR1, C12orf57, C5, C6

Column: 41467_2024_47854_MOESM1_ESM.pdf-23-Atom_3
Genes (6): C9, PLAC8, C7, C3, C4A, C6

Column: 41467_2024_47854_MOESM1_ESM.pdf-24-Atom_1
Genes (10): C9, C6, C2, C3, C4A, TBL1XR1, BBS9, PLAC8, C7, C5
